Paper: PMC11949491
Gene lists read by software from the paper's tables and supplementary files (Rummagene). Names were converted to human gene symbols, whatever the organism studied; row order is not kept.

Column: elife-100350-supp1.docx-0-Supplementary_File_1a_List_of_candidate_dynein_protein_interactors_of_DNAH12_2
Genes (8): DNAH1 DNAH12 DNAH17 DNAH2 DNAH3 DNAH5 DNAH8 DNALI1
